Paper: PMC12284249
Source: Rummagene, which extracts columns of genes from supplementary tables. Genes are given as human symbols even where the study used another organism, and not in the table's order.

Column: 41598_2025_12323_MOESM1_ESM.docx-0-Gene_name
Genes (8): GAPDH, KDR, NT5E, PECAM1, PROCR, TEK, THY1, VEGFA
